Paper: PMC3387258
Gene lists read by software from the paper's tables and supplementary files (Rummagene). Names were converted to human gene symbols, whatever the organism studied; row order is not kept.

Column: pone.0039732.s008.xls-table_S7-IPA_TOXIC_FUNCTIONS-PREDICTED_TARGETS_OF_DM2_miRNAs
Caption: relevant enriched functions (Table 2 and Table S6) and toxic functions (Table 2 and **Table S7**)  Ingenuity Pathway Analysis (IPA) of important pathways, functions and toxic functions enriched in miRNAs targets analysis. Some important enriched pathways, functions and toxic functions in miRNA/mRNA interactions are shown; green and red colours indicate down- or up-regulation of miRNA or mRNA, respectively. Complete lists of enriched categories can be found in Table S9.(XLS)  Click here for additional data file
Genes (13): AR CA2 CACNA1S DICER1 KCNJ11 KCNJ12 NOS1 PDE11A PDPK1 PPIF RAF1 SPEG SRF

Column: pone.0039732.s005.xls-table_S4-IPA_TOXIC_FUNCTIONS-GENE_EXPRESSION
Caption: Dilation”, “Cardiac Hypoplasia” and “Cardiac Artheriopathy” among the toxic functions were also found enriched (**Table S4**)  Ingenuity Pathway Analysis (IPA) of important pathways, functions and toxic functions enriched in transcriptome. Some important enriched pathways, functions and toxic functions and relative miRNA/mRNA interactions are shown; green and red colours indicate down- or up-regulation of miRNA or mRNA, respectively. Complete lists of enriched categories can be found in Table S8.(XLS)  Click here for additional data file
Genes (65): ADK ALDH6A1 ANKS1A ASB2 BLTP3A CDC42 CERKL COL19A1 COL24A1 DCAF12 DLGAP4 DNAH11 DUSP3 EP300 FAM114A1 FAM13C FAM219A FOXP4 GNA11 GPD2 IDH3B L3MBTL4 LARGE1 LRP6 LRRC20 MEF2A MSRB3 MTHFS MTMR14 NAV2 NPEPPS NUPR1 PATJ PAX3 PDE11A PIP5K1B PMEPA1 PNPLA6 PRKN PSMF1 RAF1 RARB RFFL RNF130 RNF216 ROBO1 RPTOR RXRA SCHIP1 SIX2 SLC1A4 SNX7 SPATS2 SPEG SRF SUGCT TBC1D1 TNS1 TRDN UBE2O UBE3C USP3 YAP1 ZFAND3 ZNF398

Column: pone.0039732.s006.xls-table_S5-IPA_PATHWAYS-PREDICTED_TARGETS_OF_DM2_miRNAs
Caption: as: “Insulin Receptor Signaling”, “Integrin Signaling”, “PI3K/AKT Signaling” and “TGF-β Signaling” (Table 2 and **Table S5**)  Ingenuity Pathway Analysis (IPA) of important pathways, functions and toxic functions enriched in miRNAs targets analysis. Some important enriched pathways, functions and toxic functions in miRNA/mRNA interactions are shown; green and red colours indicate down- or up-regulation of miRNA or mRNA, respectively. Complete lists of enriched categories can be found in Table S9.(XLS)  Click here for additional data file
Genes (24): ACTN1 ACTN3 ARF1 ARF6 BCAR1 CAPN3 CRKL EGF FOXO4 GSK3A ITGA7 JAK2 MYLK2 PDPK1 PPP1CC PXN RAF1 RHOD RPS6KB1 RPTOR TNK2 TNS1 TRIP10 TSC2

Column: pone.0039732.s006.xls-table_S5-Unnamed_3
Genes (18): BCAR1 CARM1 CDKN1B CHUK ERCC3 FOXO4 GSK3A JAK2 MAPK12 PDPK1 RAF1 RPS6KB1 RXRA SMAD2 SMAD7 SMAD9 SORBS3 ZFYVE9

Column: pone.0039732.s007.xls-table_S6-IPA_FUNCTIONS-PREDICTED_TARGETS_OF_DM2_miRNAs
Caption: “Cardiac Damage”, “Cardiac Dilation” and “Heart Failure” were relevant enriched functions (Table 2 and **Table S6**)  Ingenuity Pathway Analysis (IPA) of important pathways, functions and toxic functions enriched in miRNAs targets analysis. Some important enriched pathways, functions and toxic functions in miRNA/mRNA interactions are shown; green and red colours indicate down- or up-regulation of miRNA or mRNA, respectively. Complete lists of enriched categories can be found in Table S9.(XLS)  Click here for additional data file
Genes (191): ABCB7 ABCC1 ACOX2 ACTN3 ADK ADNP2 AHCYL1 AIFM1 AKAP7 ALDH6A1 AMFR ANGPT2 AP3D1 AR ARF1 ARF6 ARFGEF2 ARHGAP6 ATP2B2 BARD1 BCAS3 BLTP3A BRCC3 CA2 CACNA1S CAPN3 CD38 CD99L2 CDC25B CDC42BPB CDH11 CDKN1B CEP85 CHGB CHSY3 CIRBP CLCN1 CLINT1 CNBP COL24A1 CPT1A CRTAP CRTC2 DAAM2 DAPK1 DBF4B DCLK1 DCTN1 DES DNAJB6 DNM2 DNMT1 DTNBP1 DYM EEF2K EFEMP2 EGF EIF4A2 EMD EML1 EPB41 EPHA3 ERBB4 FAAH FARP2 FBXO32 FLII FMR1 FOXO4 FURIN GATAD2B GLCCI1 GPD1 GPD2 GSN GYPC HDAC4 HDAC5 HDLBP HS6ST2 IDE IMPA2 INPP5A ITGA7 JAK2 JPH2 KANSL2 KCNJ12 KHSRP KLHL3 LARGE1 LRRC20 MAML1 MAPK12 MBNL2 MBP ME1 MGRN1 MN1 MPRIP MTHFS MXD1 MYBPC2 MYH14 MYLK2 NIBAN1 NOS1 NXN OBSCN P2RX6 PATJ PAX3 PDE11A PDHA1 PDLIM2 PDPK1 PHETA1 PIM1 PKD1L1 POMT1 PREP PREPL PRKN PRPS1 PSMB5 PSMF1 PTPRD PURA PXN RAF1 RAPSN RB1CC1 RCBTB1 RIMBP2 RNF128 ROBO1 RORC RPS6KB1 RPTOR RXRA RYR1 SCN1B SKIL SLC1A4 SLC22A23 SLC2A8 SLFN5 SMAD2 SMAD7 SMPD1 SNTA1 SORBS3 SP1 SPART SPATS2L SPEG SREBF1 SRF SRPK3 STK25 SYPL1 SYVN1 TARS3 TCF19 THOC5 TMEM185A TMEM266 TNS1 TOM1 TPST2 TRAPPC9 TRDN TRIM28 TRMT2B TSC2 TSHZ2 TSPYL1 TTBK2 UBE2L3 UBE3C UBR3 UQCC1 USP8 WDR37 WSB2 ZBTB4 ZCCHC2 ZCCHC24 ZFAND3 ZFHX3 ZNF652

Column: pone.0039732.s007.xls-table_S6-Unnamed_3
Genes (144): ABLIM2 ACOX2 ACTN3 ADK ADNP2 AGA AGO1 AIFM1 AKAP7 ALDH6A1 ANGPT2 AR ARHGAP6 ATP2B2 BARD1 BCAS3 BLTP3A C19orf12 CA2 CACNA1S CCDC69 CD38 CDH11 CDK5RAP1 CDKN1B CEP85 CERK CHSY3 CHUK CNTLN COL24A1 COPZ2 CPT1A CRTAP CRY2 DAPK1 DCAF12 DCLK1 DES DICER1 DNMT3A DTNBP1 DUSP3 DYM EDIL3 EEF2K EGF EPB41 EPHA3 ERBB4 FAAH FAM13C FAM219A FARP2 FAT1 FOXO4 FOXP4 FURIN GBA2 GLCCI1 GLUD1 GNA13 GNG12 GPD1 GPD2 GSK3A GSN GYPC HDAC4 HDAC5 HDLBP IDE INO80D JAK2 JPH2 JUP KCNJ11 KCNJ12 KLHL29 LARGE1 LMO7 LRRC20 MAN2A2 MAZ MCOLN1 ME1 MGRN1 MIPOL1 MOCS1 MPRIP MSRB3 MTHFS MYBPC2 MYLK2 NAGA NFIC NIBAN1 NOS1 OCRL P2RX6 PABPC4 PATJ PAX3 PDE11A PDHA1 PDLIM5 PDPK1 PIP5K1B PKD1L1 PMEPA1 PNPLA6 POLR2A PRDM10 PRKN PRPS1 PSMF1 RAF1 RNF130 RNLS ROBO1 RORC RPS6KB1 RPTOR RXRA RYR1 SCN1B SIX2 SLC1A4 SLC37A4 SLC6A8 SPATS2 SPEG TBC1D1 TNS1 TRDN TSC2 UBE3C UBR3 USF1 WSB2 YAP1 ZFAND3 ZFHX3 ZNF652

Column: pone.0039732.s007.xls-table_S6-Unnamed_5
Genes (50): AIFM1 ANGPT1 ANGPT2 AR BCAR1 CBX7 CDKN1B CHUK CPT1A CREG1 EDIL3 EGF ERBB4 EXTL3 FOXO4 FURIN GLUD1 GPD1 GPD2 HPGD IDE ITGA7 JAK2 KCNJ11 MAPK12 MAPK6 MCFD2 MKNK2 MN1 NCOA3 NOS1 PBX1 PDLIM2 PDPK1 PRKN PURA PXN RAF1 RB1CC1 RNF41 RPS6KB1 SMAD7 SPAM1 SPEG SREBF1 SRF TRIM28 TSC2 YAP1 ZBTB7A

Column: pone.0039732.s003.xls-table_S2-IPA_PATHWAYS-GENE_EXPRESSION
Caption: System Development”, “Cell Cycle”, “Cell Death”, “Skeletal and Muscular Disorders” for the enriched functions (**Table S2**)  Ingenuity Pathway Analysis (IPA) of important pathways, functions and toxic functions enriched in transcriptome. Some important enriched pathways, functions and toxic functions and relative miRNA/mRNA interactions are shown; green and red colours indicate down- or up-regulation of miRNA or mRNA, respectively. Complete lists of enriched categories can be found in Table S8.(XLS)  Click here for additional data file
Genes (31): AIFM1 ASPH ATP2B2 ATP5F1A ATP5F1C CAMK2G COX11 CPT1A EEF2K EP300 FAS FURIN GPD2 HDAC11 HDAC5 HSPB1 MAOB MAP2K6 MAPK12 MEF2A NFATC2 NFATC3 PDHA1 PLA2G12A PRKN RYR1 SRF TGFB3 TNFRSF1A TRDN UQCRC2

Column: pone.0039732.s003.xls-table_S2-Unnamed_3
Genes (30): ABCC4 ACVR1 CDC42 CRKL DNAJB6 DNAJC4 EP300 ERBB3 ERBB4 ERP29 FOXO4 GSK3A GSTA4 JAK2 KEAP1 MAP2K6 MAPK12 PPP1CC PRKD1 RAF1 RAPSN RPS6KB1 RPTOR SH2B2 SMAD7 SQSTM1 TGFB3 TRIP10 USP14 ZFYVE9

Column: pone.0039732.s004.xls-table_S3-IPA_FUNCTIONS-GENE_EXPRESSION
Caption: Cycle”, “Cell Death”, “Skeletal and Muscular Disorders” for the enriched functions (Table S2 and **S3**)  Ingenuity Pathway Analysis (IPA) of important pathways, functions and toxic functions enriched in transcriptome. Some important enriched pathways, functions and toxic functions and relative miRNA/mRNA interactions are shown; green and red colours indicate down- or up-regulation of miRNA or mRNA, respectively. Complete lists of enriched categories can be found in Table S8.(XLS)  Click here for additional data file
Genes (187): ABCC4 ABLIM1 ACOX2 ACVR1 ADK AGO2 AHCYL1 AIFM1 ALDH6A1 AMFR ANGPT2 ANKS1A AP3D1 AP3S2 AR ARF1 ARG2 ASPH ATP2B2 ATP5F1C BLTP3A CA2 CACNA1S CAPN3 CASC3 CD38 CDC25B CDC42BPB CDH2 CDKN1B CERKL CHAF1B CHGB CHSY3 CHUK CLCN1 CNBP COL19A1 COL24A1 COLQ CRTAP CRTC2 CXXC5 CYP2R1 DAAM2 DCK DES DNAH11 DNAJB6 DNM2 DSC2 DYM DYNC1LI1 EFEMP2 EGF EMD ENO3 EP300 EPB41 ERAP1 FAS FBXO32 FHL3 FLII FOXO4 FST FURIN FXYD1 GADD45A GATAD2B GDNF GHITM GLB1 GNA11 GNG7 GPAM GPD2 HDAC5 HDLBP HIRA HSPB1 IDE INPP1 ITGA7 ITGB1BP2 JAK2 JAM3 JPH2 KDM3B KLHL3 L3MBTL4 LARGE1 LDHB LMOD1 LRP6 LUC7L MAML1 MAOB MAP2K6 MAPK12 MBNL2 MBP MEF2A MPRIP MTHFS MTMR14 MXD1 MYB MYF6 MYLK2 NAV2 NDST1 NFATC2 NFATC3 NFIC NPLOC4 P2RX6 PATJ PAX3 PCTP PDE11A PDHA1 PDP1 PGAM2 PIAS3 PKD1L1 POLR2C POMT1 PPP1CC PREP PREPL PRKN PRPS1 PURA RAF1 RAPSN RARB RCBTB1 RDH10 RIC1 RNF114 ROBO1 RPS6KB1 RPTOR RSBN1 RXRA RYR1 SCHIP1 SCN1B SKIL SLC1A4 SLC25A37 SLC6A8 SLFN5 SMAD7 SMYD2 SNX7 SP1 SPART SPATS2L SPEG SQSTM1 SRF ST3GAL5 STK25 SYPL1 TBX3 THOC5 TLN1 TMEM185A TMEM266 TMEM35A TNFRSF1A TNS1 TPD52L1 TRAPPC9 TRDN TRIM28 UBE2D4 UBE2L3 UBR3 UQCR10 UQCRC2 USP3 VCP WSB2 ZFHX3

Column: pone.0039732.s004.xls-table_S3-Unnamed_3
Genes (326): ABCB10 ABCB6 ABCC4 ABCD1 ABLIM1 ABLIM2 ACOX2 ACVR1 ADK ADNP2 AGA AGO1 AGO2 AGRP AHCYL1 AHDC1 AIFM1 AKAP7 ALDH6A1 AMFR ANGPT2 ANKS1A AP3S2 APEH AR ARG2 ASB2 ASPH ATP2B2 ATP5F1A ATP5F1C ATP8B4 BLTP3A BNC2 BRCC3 BRF2 CA2 CACNA1S CALCOCO2 CAPN3 CCDC69 CD38 CDC25B CDC42 CDC42BPB CDH2 CDKN1B CEP104 CEP85 CERK CERKL CERS5 CHAF1B CHFR CHGB CHMP2B CHSY3 CHUK CLCN1 CLINT1 CNBP CNKSR1 CNTLN COG4 COL19A1 COL21A1 COL24A1 COLQ COPZ2 CPNE8 CPT1A CRTAP CXXC5 CYP27A1 CYP2R1 DAAM2 DAB2IP DBF4B DCAF12 DCK DES DHPS DHTKD1 DLGAP4 DMGDH DNAH11 DNAJB6 DNM2 DNMT1 DSC2 DUSP3 DYM ECPAS EDIL3 EEF2K EFEMP2 EGF EMD ENO3 ENOSF1 EP300 EPB41 EPB41L4B ERAP1 ERCC3 FAM114A1 FAM13C FAM219A FAS FAT1 FLII FOXP4 FRMD6 FST FURIN FXYD1 GADD45A GDNF GHITM GLB1 GLCCI1 GLRX GNA11 GNG12 GNG7 GOT1 GPAM GPD2 GSTA4 GUCD1 H3C1 HDAC11 HDAC5 HDLBP HIRA HPGD HSPB1 HUWE1 IDE IDH3B IL31RA INO80C INPP1 ITGA7 JAK2 JAM3 JPH2 JUP KAT6B KCNJ11 KEAP1 KLHL3 KPNA6 L3MBTL4 LACTB2 LARGE1 LCMT1 LDHB LETMD1 LGR4 LMO7 LMOD1 LRP6 LRRC20 MAFB MAML1 MAN2A2 MAOB MAP2K6 MBNL2 MBP ME1 MED16 MEF2A METTL22 MPV17 MSRB3 MTHFS MTMR14 MTSS2 MXD1 MYF6 MYLK2 NAGA NAV2 NDST4 NEDD8 NFATC2 NFIC NFRKB NIPSNAP3A NPEPPS NPLOC4 NRAP NSMAF NUPR1 NXN P2RX6 PABPC4 PATJ PAX3 PCTP PDE11A PDHA1 PDLIM5 PDP1 PGAM2 PHETA1 PHF8 PIAS3 PIP5K1B PKD1L1 PMEPA1 PNPLA6 POLE POLE4 POLH POLR2A POMT1 PORCN PRDM10 PREP PREPL PRKN PRPS1 PRPS2 PRXL2A PSKH1 PSMB5 PSMF1 PTOV1 PTPN21 PURA RAF1 RAPSN RARB RCBTB1 RDH5 REEP3 RFFL RIC1 RNF114 RNF123 RNF130 RNF216 RNLS RNPS1 ROBO1 RORC RPP21 RPS6KA6 RPS6KB1 RPTOR RSBN1 RXRA RYR1 SCHIP1 SCN1B SEMA4D SESN3 SFMBT1 SIX2 SLC1A4 SLC22A23 SLC25A37 SLC37A4 SLC6A8 SMAD7 SNX7 SP1 SP3 SPART SPATS2 SPATS2L SPEG SQSTM1 SRF ST3GAL5 STK25 SUGCT SYPL1 TBC1D1 TBC1D17 TBX3 TDO2 TGFB3 TLN1 TMEM185A TMEM266 TMEM35A TMEM47 TNFRSF19 TNFRSF1A TNRC6C TNS1 TPD52L1 TRAF4 TRAPPC9 TRDN TRMT2B TSPAN13 TSPYL1 TYRP1 UBE2D4 UBE2O UBE3C UBIAD1 UBR3 UFD1 UHMK1 UQCR10 UQCRC2 USF1 USP3 VCP VDAC2 VEGFD WSB2 YAP1 ZBTB4 ZCCHC2 ZFAND3 ZFAND4 ZFHX3 ZNF398 ZNF652

Column: pone.0039732.s004.xls-table_S3-Unnamed_5
Genes (87): AGO2 AIFM1 AR ARF1 ATP5F1A BRF2 CASC3 CD38 CDC25B CDC42BPB CDKN1B CGRRF1 CHFR CHUK CNKSR1 CREG1 CSNK1D DAB2IP DBF4B DCK DES DNAJB6 DVL1 EEF2K EFEMP2 EGF EIF3I EP300 EPS15L1 ERCC3 EXTL3 FAS FST FXYD1 GADD45A GDNF GNG7 HDAC5 HDGF HPGD HUWE1 ITGA7 JAK2 JUP KAT6B KDM3B MAP2K6 MAZ MXD1 MYB MYF6 NAGA NFATC2 NFS1 NKIRAS2 NR1H2 NUDCD3 NUPR1 PAX3 PEG10 PLAG1 PMEPA1 PPP1CC PPP1R13B PRCC PRKD1 PSMC3 PSMF1 RAF1 RARB RFFL RPS6KB1 RXRA SBF1 SEMA4D SIAH1 SKIL SMAD7 SP1 SRF ST3GAL2 STEAP3 TGFB3 TNFRSF19 TNFRSF1A TRAF4 YAP1

Column: pone.0039732.s002.xls-table_S1-Table_S1
Caption: The application of these three sequential filers allowed the identification of 1,093 miRNA/mRNA interactions (**Table S1**)  Transcriptome analysis identified 1,093 miRNA/mRNA interactions. Table represents the identified miRNAs/mRNA interactions, where green and red colours indicate down- or up-regulation of miRNA or mRNA compared to controls, respectively.(XLS)  Click here for additional data file
Genes (152): ABCB6 ACACB ACOX2 ACTN3 ADRM1 AMFR AMOTL2 APEH ARHGEF10L ATP2B2 B4GALT3 BCAR1 BICD2 CACNA1S CAPN3 CARM1 CD99L2 CRKL CYB561A3 DAAM2 DAB2IP DAGLA DDX54 DNAJB6 DNM2 DPP7 DPP9 DUSP3 EEF2K EFEMP2 EGF EML1 EPN1 EPS15L1 FAAH FAM53C FBXO6 FBXW4 FHOD1 FIZ1 FLII FURIN GAMT GPD1 GPRC5B GRAMD1A HDAC11 HDAC5 HS6ST2 IFNLR1 IKZF4 INTS1 IQSEC1 IRX3 JPH2 JUP KCNJ11 KEAP1 KIF1C KLHL29 LRRC20 LTBP3 MAF1 MAN2A2 MAZ MCOLN1 MED16 MGRN1 MKNK2 MLXIP MPRIP MYBPC2 MYLK2 NANOS1 NEURL4 NFIC NRAP NXN P2RX6 PARD6B PDLIM2 PELI3 PHF2 PILRB PLPP7 PLPPR2 PMEPA1 PNPLA6 PNPLA7 POLR2E POMT1 PORCN PPP1CC PPP6R2 RAB1B RAPSN RBM14 RELT RETREG3 RNF123 RNPS1 RORC RPTOR RXRA RYR1 SCAP SCN1B SCYL1 SLC16A5 SLC22A23 SLC25A23 SLC2A8 SLC35E2B SLC38A3 SMAD7 SMTNL2 SNED1 SNTA1 SORBS3 SPEG SRF STAG3 STARD3 TBC1D1 TCF19 TESK1 TFEB TMEM109 TMEM143 TMEM222 TMEM25 TMUB1 TNIP2 TNK2 TNS1 TOM1L2 TPST2 TRAPPC9 TRIM28 TRIP10 TSPAN17 TSPYL1 UBIAD1 UBL4A UBTD1 UBXN6 ULK1 ZBTB47 ZFHX3 ZNF358 ZNF592 ZNF777

Column: pone.0039732.s002.xls-table_S1-Unnamed_1
Genes (177): ABCB6 ACACB ACTR1A ACTR1B ADSL AGA AGO1 AHCYL1 ALKBH3 AMFR ANKRD40 ANKRD46 AP3D1 ARF6 ARHGAP6 ARHGEF10L ATP2B2 BCL7B BICD2 BLTP3A BRPF1 CA2 CACNA1S CALCOCO2 CAPN3 CBX7 CD99L2 CEP85 CLCN1 CNBP COG4 COPZ2 CTPS2 CYB561A3 DAAM2 DAB2IP DCTN1 DHX38 DNAJB6 DNASE1L1 DPP9 DUSP3 DYM EEF2K EGF ELOF1 EML1 FAAH FAM53C FOXP4 FURIN GPR135 GSK3A GYPC HDAC5 IFNLR1 IFT54 IKZF4 IMPA2 INPP5A IQSEC1 IRX3 ITGA7 JPH2 KAT6B KBTBD12 KCMF1 KCNJ11 KEAP1 KHSRP KIF1C KLHL29 LACTB2 LARGE1 LCA5L LRRC20 MAN2A2 MBP MED16 MIPOL1 MKNK2 MLEC MLXIP MPRIP MTHFS MYBPC2 N4BP1 NCOA3 NEK9 NFRKB NPRL2 NRAP NUDCD3 NXN OBSCN OR7C1 PARM1 PCBP1 PDPK1 PHF2 PLPP7 POLR2I PPP1CC PPP6R2 PRDM10 PRKN PSMC3 PSMF1 PSTPIP2 PTOV1 PURA RAB11FIP1 RAD23A RETREG3 RNF123 RNF41 RNLS RPA1 RPS6KB1 RPTOR RXRA RYR1 SBF1 SH2D1B SLC22A23 SLC35E1 SLC35E2B SLC37A4 SLC48A1 SLFN5 SMTNL2 SNTA1 SP1 SPATS2L SPEG SRF SRPRA ST3GAL2 ST3GAL3 STAG3 STARD3 SYNPO SYPL1 TBC1D1 TESK1 TEX12 THUMPD1 TLK2 TMEM109 TMEM143 TMEM94 TP53RK TPST2 TRAPPC9 TRMT2B TSPYL1 TUBGCP6 UBE3C UBQLN2 UBR3 ULK1 WDTC1 YIPF6 YIPF7 ZBTB4 ZCCHC14 ZCCHC2 ZDHHC3 ZFHX3 ZFYVE9 ZNF143 ZNF197 ZNF25 ZNF358 ZNF592 ZNF652 ZNF777

Column: pone.0039732.s002.xls-table_S1-UP-REGULATION_VS_CTR
Genes (293): ABCB6 ABCC1 ABCD1 ABCF2 ABLIM2 ACACB ACOX2 ACTN3 ACTR1A ADI1 ADK AGO1 AGPAT3 AKAP7 ALG1 AMFR ANKRD23 ANKRD40 AP3D1 APEH AR ARF6 ATG4D ATG9A ATL2 ATP2B2 B4GALT3 BCAS3 BCL7B BHMT2 BLTP3A BRPF1 CACNA1S CALCOCO2 CAPN3 CARM1 CARS2 CBX7 CCDC69 CCNL2 CD38 CD99L2 CDKN1B CDYL CENPV CEP85 CERK CHUK CIZ1 CLCN1 CLCN4 CLINT1 CNTLN COG4 CREG1 CRKL CRTC2 CRY2 CTDSP1 CTPS2 CWC25 CYB561A3 DAAM2 DAB2IP DCAF10 DCAF12 DCAF6 DEPTOR DES DICER1 DNM2 DNMT3A DPP7 DPP9 DUSP3 DUSP7 ECPAS EEF2K EFEMP2 EGF EIF1AD EIF4E3 EMD EML1 EPB41 EPN1 EPS15L1 ERCC3 FAM53C FAM89B FARP2 FBXO32 FBXO34 FBXW4 FHOD1 FLII FOXP4 FURIN GATAD2B GDE1 GPATCH8 GPRC5B GRAMD1A GTF3C5 HBS1L HDAC11 HDAC4 HDAC5 HDLBP HOOK3 IDE IKZF4 IMP4 INO80D IQSEC1 JPH2 JUP KANSL3 KBTBD12 KBTBD7 KCNJ11 KEAP1 KIAA0319L KIF1C KLHL29 KLHL30 KPNA6 LRRC41 LTBP3 MAF1 MAN2A2 MAZ MCFD2 MCOLN1 ME1 MECP2 MED16 MED25 MID1IP1 MKNK2 MLEC MLXIP MOCS1 MPRIP MYH14 MYLK2 NEK9 NEURL4 NFIC NFRKB NIBAN1 NPRL2 NRAP NSFL1C NT5DC1 NUDCD3 NXN OBSCN OCRL P2RX6 PABPC4 PARM1 PATJ PAX3 PHF2 PILRB PIP4P1 PKD1L1 PLPP7 PMEPA1 PNPLA6 PNPLA7 POLE POLR2E POMT1 PORCN PPP1CC PPP6R2 PRDM10 PREP PRKN PSKH1 PTOV1 PXN QDPR RAB1B RAF1 RAPSN RB1CC1 RBM14 RELT RETREG3 RGN RGP1 RHOD RNF123 RNF31 RNF41 RNPS1 RORC RPS6KB1 RPTOR RPUSD3 RWDD2B RXRA RYR1 SAMD4A SAP30L SBF1 SCN1B SCYL1 SEMA4D SETD7 SF3A1 SLC22A23 SLC25A23 SLC25A39 SLC2A8 SLC35E2B SLC38A3 SLC48A1 SLFN5 SMPD1 SNED1 SNTA1 SORBS3 SP1 SP3 SPATS2L SPEG SRCAP SRF SRPK3 SRPRA SSNA1 ST3GAL3 STAG1 STARD3 STK25 STK40 STOML2 SUPT6H SYNPO TAF10 TARS3 TBC1D1 TESK1 TFDP2 TFEB THOC5 TMEM109 TMEM143 TMEM237 TMEM94 TMUB1 TNIP2 TNRC6A TNRC6C TNS1 TOM1 TOM1L2 TRAPPC9 TRDN TRIM28 TRIP10 TSC2 TSPYL1 TUT4 UBE2L3 UBE3C UBL4A UBQLN1 UBR3 UBXN6 ULK1 USF1 USP8 VPS13D VPS4A WDTC1 YIPF6 YIPF7 ZBTB18 ZBTB4 ZBTB47 ZCCHC14 ZCCHC2 ZFHX3 ZNF143 ZNF358 ZNF592 ZNF652 ZNF777

Column: pone.0039732.s002.xls-table_S1-Unnamed_3
Genes (11): BAAT CCNL2 CYTH3 DOCK5 EIF4A2 MXD1 SAP30L SNED1 SP3 ZNF197 ZSCAN25

Column: pone.0039732.s002.xls-table_S1-Unnamed_4
Genes (93): AHCYL1 AKAP7 AMFR ANKRD40 ARF6 ASB15 ATP2B2 BHMT2 BRF2 CAMTA2 CAPN3 CCDC69 CD38 CHSY3 CHUK CRKL CSTF2T DAAM2 DCAF12 DMRTA1 DUSP3 EGF EPS15L1 FAM53C FAM89B FBXO34 FBXW4 FOXO4 GGT7 GNA13 GNG12 GPD1 IKZF4 IQSEC1 IRX3 KAT6B KBTBD12 KCNJ12 KIF1C KLHL29 KPNA6 MAFB MAN2A2 MAPK6 MAZ MDFIC MIPOL1 MORF4L1 MPRIP NCOA3 NRBP1 NUDCD3 PARD6B PCBP1 PDCD7 PHLPP1 PIM1 PORCN PRDM10 PREP PSTPIP2 RNF34 ROBO1 RYR1 SEMA4D SFXN5 SH2D1B SKIL SLC22A23 SLC25A23 SLC35E2B SLFN5 SMAD7 SPART SRPRA ST3GAL2 STXBP5 SUDS3 SYVN1 TBC1D1 TBCC THUMPD1 TNRC6C TNS1 TRDN TRIM7 TRIP10 TSPYL1 UBR3 ULK1 ZBTB7A ZCCHC24 ZFHX3

Column: pone.0039732.s002.xls-table_S1-Unnamed_5
Genes (51): AMOTL2 AR ATP2B2 BCL9L BLTP3A CDK5RAP1 CHRAC1 CRKL CRY2 CSTF2T CTPS2 DAB2IP FHL3 FNTB GPD2 GPRC5B IKZF4 IQSEC1 LGTN LRRC20 MAML1 MAN2A2 MAPK12 MIB2 MSRB3 MSS51 MXD1 NANOS1 NIBAN1 NKAIN1 PCYOX1 PDCD7 PRDM10 PRKN PSMB5 RAB1B RAB3D RETREG3 RNLS SH2D1B SLC35E1 SLC35E2B SLC6A8 SMAD7 SPAM1 SPEG SREBF1 SRPRA TBC1D1 TRAPPC9 ZFHX3

Column: pone.0039732.s002.xls-table_S1-DOWN-REGULATION_VS_CTR
Genes (154): ACSS3 AGA AGO1 AHCYL1 ALKBH3 AP3D1 APEH ARF1 ATP2B2 B4GALT3 BICD2 BLTP3A BRCC3 BRF2 BRPF1 CA2 CD38 CHSY3 CHTF8 CHUK CLCN1 CLCN4 CNBP CRKL CRTAP CSTF2T CTPS2 CYB5D2 DAGLA DNASE1L1 DOCK5 DPP9 DUSP3 DUSP7 EEF2K EGF EIF1AD EPS15L1 ERBB4 ERCC3 EXTL3 FAM43A FBXO34 FOXP4 FURIN GCNT4 HDAC5 HS6ST2 IKZF4 IQSEC1 JDP2 KAT6B KBTBD7 KCMF1 KIF1C KLHL29 KLHL30 KPNA6 LARGE1 LGTN MAF1 MAFB MBP METTL21A MGRN1 MIF4GD MIPOL1 MLEC MLXIP MN1 MORF4L1 MPRIP MXD1 MYLK2 MYORG NAGA NEK9 NOS1 NSMAF NSUN4 NXN OCRL PARD6B PARM1 PATJ PDCD7 PDPK1 PHF2 PHLPP1 PKD1L1 PMEPA1 PPP1CC PRDM10 PRPS1 PSMD7 PSTPIP2 PURA RAB1B RAB3D RAB6A RAPSN RBM14 RETREG3 RHBDD2 RNF128 RNF130 RNF31 RNF41 ROBO1 RPA1 SEMA4D SETD7 SH2D1B SIX2 SLC1A4 SLC22A23 SLC35E1 SLC35E2B SLC38A3 SLC6A8 SPATS2L SRCAP SRF ST3GAL3 STARD3 STK40 STXBP5 THUMPD1 TMEM185A TMPRSS5 TMTC4 TRAPPC9 TRDN TRMT2B TSPAN17 TSPYL1 TTBK2 TTC39B UBE3C UBIAD1 UBQLN2 UBR3 UEVLD ULK1 VRK2 ZBTB4 ZCCHC2 ZFAND3 ZFHX3 ZFYVE9 ZNF219 ZNF25 ZNF592 ZNF652

Column: pone.0039732.s002.xls-table_S1-Unnamed_7
Genes (17): ADNP2 AP2B1 BARD1 CDC42BPB DBF4B FADS1 FN3KRP HDHD5 HPGD KLHL3 MICU1 MRPL41 PDHA1 PPIF RSPO3 SMAD9 YAP1

Column: pone.0039732.s002.xls-table_S1-Unnamed_8
Genes (5): ANGPT2 DTNBP1 PGAP2 SNX19 TET1

Column: pone.0039732.s002.xls-table_S1-Unnamed_9
Genes (19): ABCB7 APEX1 ARFGEF2 CIRBP FGD6 GBA2 ILF2 JAK2 PBX1 PIP5K1B PLXNC1 POLR2A PTPRD SACS SMAD2 UQCC1 WDR37 ZFYVE21 ZNF562

Column: pone.0039732.s002.xls-table_S1-Unnamed_10
Genes (62): ACTN1 ADAMTS9 ADNP2 AIFM1 ALDH6A1 ANGPT1 ANGPT2 AP2B1 ARHGAP44 CCDC125 CDC25B CDC42BPB CDH11 CHGB COL24A1 CPT1A CRISPLD1 DAPK1 DCLK1 DHTKD1 DNMT1 EDA2R EDIL3 EPHA3 FAM13C FAT1 FMO4 FMR1 GLCCI1 GLUD1 GPM6B GSN HPGD KLHL3 LMO7 LSM4 MBNL2 MINDY3 NARS1 NIPSNAP1 NOL12 OSBPL2 PDE11A PDHA1 PDLIM5 PHETA1 PIP5K1B POLR2A PREPL PRICKLE2 PTPRD RCBTB1 RIMBP2 SEC23B SESN3 SPATS2 SPTLC2 TSHZ2 WFDC13 WSB2 YAP1 ZNF8
